Paper: PMC5896562 (part 28 of 67)
Gene lists read by software from the paper's tables and supplementary files (Rummagene). Names were converted to human gene symbols, whatever the organism studied; row order is not kept.

Column: NIHMS882515-supplement-Supp_Table_4.xlsx-GSEA_Genesets_Analyzed-NDUFC2
Caption: to annotate differentially enriched biological pathways (Fig. 2b, c, Extended Data Fig. 4, and **Supplementary Table 4a–f**)
Genes (1233): AAMP, AARS1, AASS, ABCA3, ABCB7, ABCC5, ABCD3, ABCE1, ABCF1, ABHD16A, ABL1, ACACA, ACAT1, ACD, ACLY, ACOX1, ACP5, ACSBG1, ACSL4, ACTR10, ACTR1A, ACVR2A, ADAM12, ADAM17, ADAMTS13, ADAT1, ADGRV1, ADM, ADRA2B, AFDN, AFF2, AGFG1, AGGF1, AHR, AK7, AKAP11, AKT1, ALDH1B1, ALDH2, ALDH4A1, ALDH6A1, ALG8, AMFR, AMPH, AMT, ANKRD36B, ANKRD39, ANTXR1, ANTXR2, ANXA2, ANXA5, AP2A1, AP2S1, AP3B1, APBB1, APOC2, APOD, APOE, APOOL, APTX, ARFGAP3, ARFIP2, ARG2, ARHGAP18, ARHGDIB, ARHGEF11, ARHGEF2, ARL4A, ARMCX2, ARMH4, ARPC1A, ASB3, ASH1L, ATAD2, ATF7IP, ATG4B, ATIC, ATM, ATOX1, ATP5F1A, ATP5F1B, ATP5ME, ATP5MJ, ATP6V0A2, ATP6V0D1, ATP6V1G1, ATP6V1G2, ATP6V1H, ATP7B, ATP8A1, ATR, ATXN1, AURKB, B4GALT4, B4GALT6, BAG6, BAP1, BBS2, BCAT1, BCKDHB, BCL2L1, BCR, BCS1L, BEST1, BET1, BET1L, BFAR, BHLHA15, BHLHE40, BID, BIK, BLMH, BLVRB, BMPR2, BNIP3, BNIP3L, BOK, BPTF, BRD1, BRD3, BRD7, BRD8, BRD9, BTBD2, BTN2A1, BUB1B, BUD31, C19orf12, C1D, C2orf72, C9orf78, CA2, CADM2, CALM1, CALR, CAMK2D, CAMKK2, CANX, CAPG, CAPN15, CAPN2, CAPN3, CAPZA2, CARD19, CASP2, CAT, CBLB, CBR4, CBS, CC2D1A, CCDC88A, CCNA2, CCNB1, CCNB2, CCNC, CCNE2, CCNG1, CCNO, CCPG1, CCT4, CD36, CD55, CD70, CD74, CD83, CDC20, CDC23, CDC25A, CDC27, CDC40, CDC42BPB, CDC42EP3, CDC42EP4, CDC45, CDC6, CDCA7, CDH13, CDH19, CDK13, CDK17, CDK2AP1, CDK4, CDK6, CDKAL1, CDKN1A, CDKN3, CDON, CDR2, CEBPB, CEBPD, CELF2, CELSR3, CEMIP2, CENPA, CENPC, CENPF, CEP55, CEP76, CES2, CFLAR, CGREF1, CHAF1A, CHCHD3, CHLSN, CHM, CHMP2A, CHMP3, CHORDC1, CHST2, CHST6, CIRBP, CISH, CKAP2, CKAP4, CKMT1A, CKS1B, CKS2, CLCN7, CLDN7, CLIC1, CLIP2, CLN6, CLP1, CMPK1, CMPK2, CMTR1, CNIH1, CNOT4, CNPY4, COG2, COG5, COL18A1, COL2A1, COL3A1, COL9A1, COL9A3, COMMD3, COPB1, COPS5, COX4I1, COXFA4L2, CPAP, CPD, CPEB3, CPT2, CRABP2, CRACD, CRACDL, CREM, CRISPLD1, CRK, CSF1, CSGALNACT1, CSPP1, CST3, CSTF2, CTBP1, CTNNA1, CTNND1, CTSC, CTTN, CUL2, CUL4B, CXCR4, CXXC5, CYB5A, CYCS, CYP1B1, DAB2, DAD1, DAXX, DCBLD2, DCK, DCLRE1C, DDIT3, DDIT4, DDN, DDX10, DDX25, DDX3X, DDX60L, DEGS1, DENND2B, DEXI, DGCR2, DGKE, DGKI, DGLUCY, DHCR24, DIAPH1, DIP2B, DIXDC1, DLC1, DLD, DNAJA1, DNAJC1, DNAJC4, DNM1, DNMT1, DNPH1, DOK1, DOLPP1, DPM2, DPM3, DPYD, DR1, DSC2, DSCAM, DST, DUSP16, DUSP9, DVL2, DYNC1H1, DYRK1A, E2F1, E2F4, E2F8, ECPAS, ECSIT, EDF1, EED, EFHD1, EFNB1, EFS, EGLN3, EGR1, EHD1, EIF2A, EIF2AK1, EIF2B1, EIF3H, EIF4A1, EIF4E, EIF4G1, EIF4G3, ELF1, ELK4, ELMO1, ELOA, ELOVL6, EMP2, ENO1, ENO2, ENO3, EPB41L1, EPB41L2, EPB41L4A, EPHB2, EPHX1, EPRS1, EPS15, EPS8, ERCC2, ERCC3, ERRFI1, ESRP1, ETF1, ETFB, ETS1, ETS2, ETV1, EXOC7, EXOSC1, FABP7, FAM107B, FAM149B1, FAM162A, FAM169A, FAM221A, FAM32A, FAM8A1, FANCD2, FANCG, FANCM, FAP, FARP2, FARSB, FASN, FBLIM1, FBN1, FBXL5, FBXO21, FBXO32, FBXO41, FCGR2A, FDFT1, FEM1C, FES, FEZ1, FGF13, FGF2, FGFR1, FGFR4, FGGY, FGL2, FHIP2A, FHL1, FIG4, FIGNL1, FIRRM, FKBP4, FKBP8, FKTN, FLOT2, FLVCR1, FOS, FOXD3, FOXK2, FOXO3, FOXP2, FRA10AC1, FRZB, FSCN1, FUS, FUT8, FXN, FZD7, G3BP1, G3BP2, G6PD, GAB2, GABBR1, GABPB1, GABRA5, GADD45B, GALNT10, GANAB, GAPDH, GAPVD1, GAS1, GAS2L1, GAS6, GATB, GCDH, GCH1, GCLC, GCNT2, GDF10, GDI2, GEMIN7, GGA1, GGA3, GJA1, GLA, GLRX, GLS, GM2A, GMNN, GNA11, GNAL, GNAS, GNG12, GNG5, GOLM1, GPAA1, GPD1L, GPHN, GPN1, GPNMB, GPR135, GPR180, GPRC5B, GPS2, GPSM1, GPX3, GRIN2B, GSDME, GSN, GSTA4, GSTO1, GTF2B, GTF2F1, GTF2H1, GTSE1, GTSF1, GUCD1, GUSB, GYPC, H1-0, H1-10, H2BC12, H2BC13, H3C1, HAS2, HDAC2, HDAC6, HEATR1, HERC5, HEXIM2, HGS, HIP1R, HK2, HLA-A, HM13, HMGB2, HMGCL, HMGCR, HMGN1, HMOX1, HNRNPA1, HNRNPA2B1, HNRNPA3, HNRNPR, HOMER1, HOMER3, HP1BP3, HPRT1, HPSE, HRAS, HSD17B11, HSD3B7, HSP90AA1, HSPA4L, HSPD1, HSPE1, HTT, HUWE1, ICAM2, ID3, ID4, IDH2, IFI16, IFI30, IFI44, IFIT3, IFITM2, IFNGR1, IFRD2, IGF1R, IKBKE, IL10RB, IL17RB, IL4R, IL6ST, IL7R, IMMT, INO80B, INPP5B, INPP5E, INPP5K, INSR, INTS3, IRAK1, IRF1, ISG15, ITGA2, ITGA5, ITGB6, ITPR1, ITPR3, JAG1, JAGN1, JAZF1, JMY, JUN, JUNB, KAT2A, KAT2B, KAT6B, KCNB2, KCNIP1, KCNJ14, KCNJ3, KCNK5, KCNS3, KHSRP, KIDINS220, KIF11, KIF15, KIF23, KIF2A, KIF9, KLF7, KLF9, KMT2A, KMT5A, KNSTRN, KPNA2, KPNA6, KSR1, LAMA2, LAMA3, LAMA4, LAMB2, LAMP1, LAMP2, LAMTOR5, LAPTM4A, LATS2, LDHA, LDLR, LDLRAP1, LEPR, LEPROT, LGMN, LGR5, LIF, LITAF, LNPEP, LOX, LPCAT2, LPL, LRRC57, LSM2, LY6E, LYAR, LYN, M6PR, MAF, MAGEH1, MAGI2, MAGOH, MAL, MAN2A2, MAP2K1, MAP2K5, MAP3K3, MAP3K6, MAP3K7, MAP3K8, MAP6D1, MAPK1, MAPK11, MAPK14, MAPK3, MAPK8, MAPT, MARCKS, MCL1, MCM10, MDK, MDM4, MED9, MEGF6, MEIS1, MERTK, MEST, MGAT2, MGP, MICAL2, MICB, MIF, MINPP1, MIS12, MKNK2, MLLT10, MMP11, MMP16, MMUT, MOB1B, MOBP, MOSMO, MPP1, MR1, MRNIP, MRPL33, MRPL43, MRPS2, MRTO4, MSL2, MSMO1, MSX1, MT1F, MT1X, MT2A, MTERF1, MTHFD1, MTHFD2, MTHFR, MTMR3, MTX1, MXD4, MYBL2, MYH10, MYLK, MYO10, MYRF, MZF1, N4BP2L1, N4BP2L2, NAA16, NAA20, NACC2, NADK, NAMPT, NAP1L1, NAP1L3, NAP1L4, NCK1, NCK2, NCOA1, NDC80, NDRG1, NDRG2, NDUFA12, NDUFA13, NDUFA7, NDUFS5, NDUFV2, NEDD4, NEK3, NEURL2, NF1, NFIB, NFIL3, NFS1, NFX1, NFYA, NFYB, NHERF1, NIM1K, NKTR, NME1, NOC4L, NOD1, NOD2, NOL7, NOLC1, NOP53, NOTCH1, NR3C1, NRG2, NSD1, NSD3, NSG1, NSMCE4A, NT5C, NT5E, NUCB1, NUCKS1, NUDT12, NUP107, NUP210, NUP37, NUP62, OAT, ODC1, OGFOD1, OGG1, OGT, OPHN1, OPRD1, OPTN, P2RY1, PABPN1, PAICS, PAIP1, PAK4, PAPOLA, PAPSS1, PARP3, PATZ1, PBXIP1, PCDH20, PCDH7, PCSK6, PCYT1A, PDCD4, PDCD6, PDE6B, PDE7A, PDGFC, PDIA5, PDLIM1, PDLIM3, PEA15, PEG10, PELI1, PELP1, PER3, PERP, PEX11A, PEX19, PEX6, PFKFB2, PGAM1, PGAP2, PGF, PGM2L1, PGM3, PHACTR4, PHTF2, PI4KA, PIAS4, PIGH, PIGT, PIK3CA, PIK3CD, PIK3R1, PIK3R3, PIM1, PIM2, PIP4K2B, PIP5K1A, PKD2, PKMYT1, PKN2, PLA2G4A, PLA2G6, PLCB3, PLCG1, PLD1, PLD2, PLEK2, PLK1, PLK4, PLPP1, PLSCR3, PLXNB1, PML, PNP, PODXL, POLA1, POLE, POLQ, POLR2A, POLR2B, POLR2C, POLR2G, POLR2I, POLR3B, POLRMT, POR, POSTN, PPA1, PPARD, PPIC, PPID, PPP1R10, PPP1R15B, PPP1R2, PPP1R3C, PPP1R3D, PPP2R1A, PPP2R1B, PPP2R2D, PPP2R5B, PRCP, PRIM1, PRKAR1A, PRKCE, PRKCZ, PRMT2, PRMT2IP, PROS1, PRPS1, PRR3, PRR5, PSAP, PSEN1, PSMB3, PSMB9, PSMC6, PSMD12, PSMD4, PSMD5, PSMD9, PSME1, PSME2, PSMG1, PSPH, PTBP2, PTCD3, PTGES3, PTK2, PTK2B, PTMS, PTPN12, PTPN9, PTTG1, PXK, PYGL, QKI, RAB11A, RAB11FIP5, RAB15, RAB32, RAB33A, RAB3B, RAB3D, RABGGTB, RAC3, RACGAP1, RAD54L, RAF1, RAI14, RALBP1, RALGPS2, RAP1GAP2, RARB, RASA2, RB1, RBBP4, RBBP8, RBKS, RBL1, RBMX, RBP1, RBPMS, RCC1, RCL1, RCOR3, REV1, RFC4, RGS2, RHEB, RHOA, RIGI, RNASE4, RNASEH2A, RNF144B, RNF2, RNF34, RNF4, ROMO1, RPIA, RPL10, RPL10A, RPL13, RPL23, RPL24, RPL26, RPL3, RPL30, RPL31, RPL37, RPL38, RPL5, RPL7A, RPN1, RPS16, RPS2, RPS27, RPS27A, RPS3, RPS5, RPS6KA5, RPS7, RPS8, RRAS, RRM1, RSRC1, RTKN, RTRAF, RUFY2, RUNX2, RUVBL1, RYBP, S100A1, S100A13, S100A6, S100B, SALL1, SALL2, SAP30, SCD, SCG5, SCN9A, SCNN1D, SCP2, SCUBE2, SCUBE3, SDAD1, SDCBP, SDHAF3, SDHC, SDHD, SEC62, SEL1L3, SELENBP1, SELENOS, SEMA4G, SERF2, SERTAD1, SF3A1, SF3B4, SF3B6, SFPQ, SH3GL3, SH3GLB1, SH3KBP1, SHC1, SHCBP1, SHROOM1, SHROOM2, SHROOM3, SHTN1, SIK2, SIRPA, SIRT1, SLC12A7, SLC17A9, SLC1A1, SLC1A3, SLC1A4, SLC22A4, SLC25A10, SLC25A15, SLC25A16, SLC25A19, SLC25A42, SLC25A5, SLC2A3, SLC30A6, SLC31A1, SLC35A4, SLC35B3, SLC37A4, SLC39A14, SLC39A7, SLC50A1, SLC6A6, SLC7A6, SLF2, SLFN12, SLU7, SMAD2, SMAD4, SMAD7, SMARCC2, SMG8, SNRNP200, SNRNP40, SNRPB, SNRPC, SNRPF, SNRPG, SNTB1, SOCS3, SOD1, SOD2, SORBS2, SOS1, SOX2, SOX21, SP110, SPA17, SPARC, SPATS2L, SPCS1, SPMIP4, SPP1, SPRED1, SQLE, SRC, SRI, SRPK1, SRRT, SRSF12, SRSF7, SS18L1, SSBP4, SSH1, SSRP1, ST3GAL3, ST6GAL1, ST6GALNAC5, STAT3, STAT5B, STAT6, STC2, STEAP1, STIP1, STMN1, STPG1, STRADB, STX1A, STX6, STXBP2, SUFU, SUGT1, SULT1A1, SUPT16H, SUPT4H1, SUPV3L1, SYDE2, SYNGR2, SYNJ2, SYNPO, TAB3, TAF13, TAF1L, TAF6, TAP1, TBL1X, TBL3, TBP, TBPL1, TCF4, TCF7L2, TEAD2, TERF2, TFAP2A, TFCP2L1, TGFA, TGFBR1, TGIF1, THBS4, THOC1, TJP2, TLK1, TLN2, TM9SF1, TMBIM6, TMCO6, TMED1, TMED10, TMEM106C, TMEM160, TMEM187, TMEM230, TMEM25, TMEM45A, TMEM63A, TMOD3, TMPO, TMSB4X, TMTC4, TNFRSF12A, TNFRSF25, TNFSF12, TNK1, TNK2, TNNI3, TNRC18, TNS2, TOB2, TOMM20, TONSL, TOR3A, TP53, TP53BP1, TPD52L1, TPM4, TPRKB, TRA2B, TRAF1, TRAM2, TRAPPC10, TRAPPC2, TRIAP1, TRIB1, TRIM2, TRIM52, TRIP6, TRMT11, TSC22D1, TSC22D2, TSG101, TSN, TSPAN6, TSPAN7, TTC39A, TTC39B, TUBB, TUBB2A, TUSC2, TXN, TXNIP, UBA6, UBALD2, UBD, UBE2A, UBE2E1, UBE2H, UBE2N, UBE3A, UBL4A, UBQLN2, UBXN7, UCK2, ULBP2, UPP1, UQCRC1, UQCRFS1, UQCRH, USF2, USP18, UTP25, VAV2, VDAC2, VDAC3, VDR, VHL, VPS33B, VPS35L, VPS39, VRK3, VWF, WASF1, WASHC3, WDR76, WFDC2, WLS, WRNIP1, XBP1, XPNPEP1, XPO7, YBX1, YIPF5, YPEL2, YWHAB, YWHAE, YWHAZ, YY1AP1, ZBTB11, ZBTB38, ZBTB8A, ZCCHC24, ZDHHC13, ZDHHC2, ZFAND5, ZFP28, ZGRF1, ZIK1, ZNF124, ZNF143, ZNF148, ZNF177, ZNF23, ZNF248, ZNF281, ZNF304, ZNF350, ZNF410, ZNF440, ZNF512B, ZNF596, ZNF629, ZNF777, ZW10, ZYX, ZZEF1

Column: NIHMS882515-supplement-Supp_Table_4.xlsx-GSEA_Genesets_Analyzed-COX5A
Caption: to annotate differentially enriched biological pathways (Fig. 2b, c, Extended Data Fig. 4, and **Supplementary Table 4a–f**)
Genes (1220): ABAT, ABCA2, ABCA7, ABCB7, ABCC1, ABCC4, ABCD4, ABCE1, ABHD4, ABI2, ABL1, ABLIM3, ACAD9, ACO1, ACP2, ACSL1, ACTG2, ACTN1, ACVR1, ACVR2A, ADA2, ADAM10, ADAM19, ADCY3, ADCY8, ADD1, ADGRG6, ADIPOR2, ADRA2B, AFAP1, AFF4, AIG1, AIMP1, AKAP1, AKT1, ALCAM, ALDH3B1, ALDH7A1, ALDOA, ALG10, AMPD2, ANAPC11, ANAPC13, ANG, ANGPT1, ANGPTL2, ANGPTL4, ANKRD49, ANTXR2, ANXA1, ANXA5, AP2A2, AP3S1, APBA1, APBB2, ARCN1, ARF5, ARFGAP1, ARFIP2, ARG2, ARHGAP1, ARHGAP19, ARHGAP22, ARHGAP27, ARHGEF6, ARID5B, ARL4D, ARL6IP5, ARSI, ASAP1, ASL, ASNS, ATE1, ATF2, ATF6, ATF7IP, ATG4A, ATG4B, ATP10B, ATP2A2, ATP5F1A, ATP5F1B, ATP5PB, ATP6V0A1, ATP6V1B2, ATP6V1C1, ATP7A, ATP9A, AUH, AURKA, AURKB, AUTS2, B3GALT6, B4GALT3, BACE2, BAD, BAG2, BAG4, BAIAP2, BAK1, BARD1, BBLN, BCAR3, BCHE, BCKDK, BCL10, BCL2L2, BCOR, BEX1, BHLHE40, BID, BLCAP, BLZF1, BMP6, BMPR1A, BNIP3L, BRCA1, BSCL2, BST1, BTG1, BTG2, BTN2A1, C20orf96, C5, CA14, CA8, CAB39L, CACUL1, CACYBP, CALR, CAMKK1, CAMKK2, CANX, CAP1, CARD10, CARD6, CASP2, CCDC112, CCDC71, CCDC86, CCDC88A, CCNB1, CCND1, CCNF, CCNG2, CCNH, CCNK, CCT5, CD151, CD164, CD302, CD46, CD47, CD59, CD63, CD68, CD70, CD83, CD9, CDC14B, CDC20, CDC23, CDC25A, CDC25C, CDC27, CDC42BPB, CDC42EP3, CDC42SE2, CDC7, CDH1, CDH13, CDH19, CDH3, CDK1, CDK13, CDK14, CDK2AP2, CDK5R1, CDK6, CDK7, CDKN1B, CDKN1C, CDT1, CELF1, CENPF, CENPL, CENPO, CEP76, CFAP119, CHCHD10, CHCHD4, CHD1, CHEK2, CHMP1B, CHRNB1, CHST15, CHST2, CIAO2A, CITED2, CKMT1A, CKS1B, CLCN6, CLDN11, CLN3, CMPK2, CMTM7, CNBP, CNN2, CNOT2, CNTROB, COA7, COG1, COG2, COL5A2, COLEC11, COLGALT1, COPB2, COPS5, COTL1, COX7B, COXFA4, COXFA4L2, CPNE2, CPSF3, CPT1C, CRABP1, CRAT, CREB3, CREB3L2, CREBRF, CREG1, CRIP2, CRYAB, CRYBB2, CSNK1G2, CTBP1, CTH, CTNNB1, CTPS1, CTSB, CUL5, CWC22, CWF19L1, CX3CL1, CYB5R1, CYBRD1, CYTH1, DAB2, DACT1, DAD1, DAZAP2, DCAF11, DCC, DCT, DCTN2, DCXR, DDR1, DDT, DDX1, DDX39B, DDX3X, DGAT1, DGAT2, DGKE, DHPS, DHRS2, DHRS7, DHX9, DKK3, DLC1, DLG5, DMAC2L, DMD, DNAJC21, DNAJC6, DNAL4, DNMT1, DOCK4, DPP3, DPYSL2, DPYSL3, DST, DTX3, DTYMK, DUSP12, DUSP15, DUSP5, DYNLT1, E2F3, E2F5, E2F6, ECSIT, EDA, EDEM3, EEA1, EEF1D, EEIG2, EFNA1, EFNA3, EFNB1, EFNB2, EGR1, EIF2A, EIF3G, EIF4A2, EIF4A3, EIF4B, EIF4EBP1, EIF4G2, EIF5, EIF5A2, ELF2, ELK3, ELL2, ELOB, EMP1, ENG, ENPP2, ENPP4, ENTPD4, EOGT, EPB41L2, EPS8, ERAP1, ESRP1, ETFBKMT, EVA1B, EXO5, EYA3, F12, FAAH, FABP5, FADS1, FAH, FAM13A, FAM89A, FANCA, FANCL, FARSA, FASN, FBLN1, FBN1, FBN2, FBRSL1, FBXO4, FBXO5, FDFT1, FDPS, FEM1C, FEN1, FERMT2, FGD1, FGF13, FGFR1, FHL1, FLNA, FOS, FOSL2, FOXM1, FRAT2, FRMD4B, FRMPD1, FRS2, FTL, FXR2, FZD1, FZD2, GAA, GABRB3, GABRQ, GAD1, GADD45A, GADD45B, GADD45G, GALNT12, GALNT5, GALNT7, GALT, GAPDH, GAS7, GATC, GATD3, GBF1, GCDH, GCH1, GCHFR, GDI2, GDNF, GEMIN4, GEMIN8, GGA3, GGH, GINS1, GJA1, GLOD4, GLRX, GMFG, GNA12, GNAQ, GNAZ, GNB1, GNG11, GNG7, GOSR2, GPAA1, GPR75, GPRASP1, GPSM1, GPX1, GRINA, GRK5, GSE1, GSK3B, GTF2IRD1, GTSE1, GULP1, GYPC, H2AC13, H2AC21, H2AC4, H2AC6, H2AZ2, H2BC11, H2BC15, H3C4, H3C7, H4C2, H6PD, HAT1, HCLS1, HDAC10, HDAC11, HDAC2, HELLS, HIRIP3, HJURP, HLA-DPB1, HLA-DRA, HLF, HMGA1, HMGB1, HMGB2, HMMR, HNRNPA0, HOXA13, HSDL2, HSF1, HSF4, HSP90AA1, HSPA12A, HSPA1A, HSPA1B, HSPA1L, HSPA4, HSPA6, HTRA1, ICAM1, IDH2, IDH3B, IDI1, IFI35, IFIT1, IFIT2, IGF2BP2, IGFBP4, IGFBP7, IKBKG, IL12A, IL16, IL7R, IMPDH1, INAVA, ING3, INO80, INPP5K, IRAK1, IREB2, IRF2, IRS1, ISCA1, ISG20, ITCH, ITGA4, ITGB5, ITPR1, ITPR2, JAG1, JAM3, JAZF1, JMJD1C, JMY, JUN, KBTBD4, KBTBD8, KCNK1, KCNN4, KDELR2, KDELR3, KDM5A, KDM5C, KIF11, KIF1B, KIF20A, KIF23, KIF5A, KIN, KLC1, KLC2, KLF13, KLF3, KLHL24, KMT5A, KSR1, LAMA2, LAMA4, LAMB1, LANCL1, LAP3, LAPTM5, LAS1L, LASP1, LATS1, LCOR, LDLRAP1, LEPROT, LGALS1, LGALS3, LGMN, LGR5, LIFR, LIMA1, LITAF, LMNA, LOX, LPAR2, LRATD2, LRP2, LRP4, LRP8, LRR1, LTK, LUC7L3, LUM, LYN, MACIR, MACO1, MAD1L1, MAD2L2, MAF, MAFF, MAGEA3, MAGED2, MAL, MALT1, MAMDC2, MAN1A2, MAN1B1, MAP1B, MAP1LC3B, MAP2K1, MAP2K2, MAP2K3, MAP2K5, MAP3K10, MAP3K14, MAP3K2, MAP4, MAP4K4, MAPK6, MAPKAP1, MAPKAPK2, MAPKAPK3, MAPKAPK5, MAPT, MAX, MAZ, MBD2, MBOAT2, MBTPS1, MCFD2, MCM2, MCM3, MCM4, MCM5, MCM8, MDM2, MEA1, MED4, MED6, MEF2A, MEF2C, MEGF10, MEIS1, METTL15, METTL3, MEX3B, MFAP3L, MFN2, MGLL, MIB1, MIF, MINDY3, MKI67, MKNK1, MKNK2, MLEC, MLST8, MMD, MMP15, MNAT1, MNS1, MPC2, MPDU1, MPP7, MPZL2, MRE11, MREG, MSRB1, MT1E, MT1M, MT1X, MT2A, MTDH, MVD, MXI1, MXRA8, MYC, MYH14, MYO16, MYO5A, MYORG, MZT1, NAMPT, NAP1L1, NAP1L2, NAP1L3, NAPG, NASP, NBPF15, NCAPD2, NCBP2, NCK1, NCKAP1, NCOA1, NCOA3, NCOR1, NDN, NDRG1, NDUFA1, NDUFB3, NDUFB4, NDUFB8, NDUFV3, NECAB3, NECTIN2, NEDD4L, NEK7, NET1, NFATC3, NFIB, NFIL3, NFKB2, NFKBIA, NFKBIE, NFYA, NHERF1, NIBAN1, NIBAN2, NID1, NIP7, NME2, NME4, NOC3L, NOD1, NOD2, NOL3, NOL6, NOP53, NOVA1, NPC2, NPR3, NRBP1, NRN1, NUBP1, NUDT12, NUDT15, NUDT2, NUDT21, NUP188, NUP205, NUP54, NUPR1, NUSAP1, OAS1, OAT, ODC1, OR51B5, ORAI2, ORC2, ORMDL3, OSR2, OSTM1, P2RY1, P4HA2, PA2G4, PAM, PANK2, PAPOLA, PAPSS1, PARD6G, PARP1, PATZ1, PAX8, PBK, PBX3, PBXIP1, PC, PCDH7, PCOLCE2, PCP4L1, PCSK7, PCTP, PDCD10, PDCD4, PDE6D, PDGFC, PDGFRA, PDK1, PDLIM3, PDLIM5, PDP1, PDPK1, PDZD4, PEA15, PER1, PEX1, PEX11A, PEX13, PEX3, PGAP1, PGS1, PHC3, PHIP, PHKA1, PHLDA3, PHYH, PI4KB, PIAS4, PIGA, PIGV, PIGY, PIK3C2A, PIK3CB, PIK3CD, PIK3R2, PITPNC1, PKD2, PKIA, PKIG, PLAT, PLCB3, PLCB4, PLCE1, PLD1, PLEKHB2, PLIN2, PLPBP, PLPP1, PLPP3, PLS1, PLSCR3, PLTP, PMEPA1, PMF1, PNMA2, PNP, PNRC1, PODXL, POLE2, POLE4, POLR2B, POLR2D, POLR2J, POM121, PPARA, PPFIA1, PPM1A, PPM1B, PPM1D, PPM1G, PPP1CC, PPP1R12A, PPP1R14A, PPP1R16B, PPP1R3C, PPP1R7, PPP1R8, PPP2CB, PPP2R1B, PPP2R2A, PPP2R5A, PPP2R5B, PPP6C, PRAG1, PRC1, PRCP, PRDX4, PREP, PRICKLE1, PRIMA1, PRKAG2, PRKAR1B, PRKCD, PRKCI, PRKRA, PRMT2IP, PRNP, PRPF38B, PRPS1, PRPSAP2, PSEN1, PSMB10, PSMB4, PSMB8, PSMD1, PSMD10, PSMD12, PSMD13, PSMD14, PSMD5, PSMD7, PSME2, PSME4, PTCH1, PTGDS, PTK2B, PTP4A3, PTPN14, PVR, PXDN, PYCARD, PYCR1, PYGB, QKI, QSOX1, QTRT1, RAB15, RAB18, RAB20, RAB27A, RAB3A, RAB40B, RAB4A, RABAC1, RAC3, RACGAP1, RAD17, RAD51, RAD52, RAF1, RALBP1, RALGPS1, RAN, RANBP1, RANBP9, RAP2B, RAPGEF6, RAPH1, RASSF2, RAVER1, RB1, RB1CC1, RBBP5, RBM14, RBP1, RCC1L, RCL1, RECQL, RELA, RFC1, RFC2, RFLNA, RFLNB, RGR, RGS16, RGS2, RHOB, RHOBTB1, RILP, RIMKLB, RIN2, RIPK1, RITA1, RMI1, RMI2, RMND5A, RNASE1, RNF11, RNF19B, RNH1, RPA1, RPL13, RPL23A, RPL24, RPL27, RPL3, RPL32, RPL38, RPL4, RPS18, RPS19, RPS26, RPS3, RPS6, RPS6KA1, RPS6KA3, RPS8, RPS9, RRM2, RRS1, RSKR, RSRP1, RTKN, RXRG, S100A10, S100A4, S100B, SAC3D1, SACS, SAMD9, SAP18, SARNP, SAT1, SATB1, SAXO6, SCAMP1, SCAP, SCCPDH, SCHIP1, SDC1, SDCBP, SDHA, SDHAF3, SEC22A, SELL, SEMA4F, SEMA5A, SEMA6A, SEMA6D, SENP1, SERGEF, SERINC3, SET, SFI1, SFRP2, SFXN4, SGCE, SGK1, SGPL1, SH3GLB1, SHC1, SHC2, SHMT1, SHOX2, SHROOM2, SHROOM3, SIAH2, SIRPA, SKP1, SKP2, SLC10A7, SLC11A2, SLC16A9, SLC1A3, SLC1A5, SLC20A1, SLC25A3, SLC2A1, SLC2A3, SLC30A4, SLC35B1, SLC35E2B, SLC35E3, SLC39A6, SLC3A2, SLC4A11, SLC4A3, SMARCA4, SMC3, SMC4, SNAPC4, SNRK, SNRNP48, SNX3, SNX4, SOD1, SORD, SORL1, SOX10, SOX5, SP110, SP4, SPARC, SPAST, SPCS1, SPHK1, SPHK2, SPON1, SPRED1, SPSB1, SPTBN1, SPTLC1, SPTLC2, SQLE, SQSTM1, SRC, SREBF2, SRGAP3, SRP9, SRPK1, SRR, SRSF1, SRSF2, SRSF6, SSBP4, SSRP1, SSU72, ST3GAL6, ST6GALNAC6, STAT5B, STC2, STIL, STK24, STK32C, STMN1, STRADA, STS, STXBP1, SUCLA2, SUPT4H1, SUPT6H, SUV39H1, SUZ12, SYN3, SYNCRIP, SYT11, TAF9, TALDO1, TAMALIN, TAP1, TATDN2, TAX1BP3, TBC1D8, TBCCD1, TBCE, TBL1X, TBX2, TCAF1, TCAIM, TCERG1, TCHP, TCOF1, TCP1, TELO2, TERF1, TERF2IP, TFAP2A, TFCP2L1, TFDP1, TGFA, TGFBR2, TGIF1, THOC2, THRAP3, TIMELESS, TIMM17A, TIMM17B, TIMP2, TK1, TKTL1, TLR2, TM4SF1, TMBIM6, TMCC1, TMED10, TMEM101, TMEM131L, TMEM163, TMEM164, TMEM170A, TMEM186, TMEM187, TMEM229B, TMEM256, TMEM259, TMEM38B, TMEM45A, TMEM47, TMEM51, TMEM59, TMLHE, TNC, TNFRSF12A, TNFRSF25, TONSL, TOP1, TOX, TP53BP1, TP53INP1, TPD52, TPD52L1, TPM1, TPP1, TPX2, TRAF4, TRAF6, TRAM1, TRAPPC10, TRAPPC9, TRIM37, TRIP13, TRIP4, TRNP1, TROAP, TSC2, TSC22D1, TSG101, TSPAN13, TSPAN33, TSPAN4, TSPAN8, TTC3, TUBA4A, TUBB3, TUBD1, TUBGCP2, TUFM, TUFT1, TULP3, TXN, TXNIP, TYMP, TYMS, UAP1, UBE2A, UBE2C, UBE2D1, UBE2E1, UBE2G1, UBE2M, UBE2W, UCK2, UCN, UNG, UNKL, UQCRC2, UQCRH, UROS, USP11, USP20, UTP18, VAMP5, VASP, VBP1, VCAN, VCP, VDAC1, VDR, VGLL4, VIM, VLDLR, VMP1, VPS13B, VPS28, VPS37C, VRK1, VSIG10, WASF1, WDR41, WEE1, WFDC1, WFDC2, WRAP73, WWP1, WWTR1, XBP1, XK, XPO5, XPO7, XYLT2, YME1L1, YPEL3, YPEL5, ZBED5, ZBTB20, ZBTB24, ZBTB38, ZCCHC24, ZFP36, ZFP36L1, ZMYND8, ZNF112, ZNF148, ZNF169, ZNF174, ZNF22, ZNF229, ZNF230, ZNF263, ZNF350, ZNF394, ZNF446, ZNF513, ZNF576, ZNF584, ZNF585A, ZNF599, ZNF613, ZNF804A, ZNF841

Column: NIHMS882515-supplement-Supp_Table_4.xlsx-GSEA_Genesets_Analyzed-NDUFC1
Caption: to annotate differentially enriched biological pathways (Fig. 2b, c, Extended Data Fig. 4, and **Supplementary Table 4a–f**)
Genes (1229): AAGAB, ABCD4, ABCE1, ABHD3, ABHD6, ABL1, ABLIM3, ACAA2, ACADVL, ACO2, ACSM3, ACTB, ACTG2, ACTN1, ACVR1, ADAM12, ADAM17, ADAM22, ADAMTS13, ADGRA3, ADGRB3, ADIPOR1, ADRA2B, ADRB2, AGPAT2, AGRN, AHCYL1, AHR, AIFM1, AKR1B1, AKR7A2, AKT2, ALAD, ALAS1, ALDH6A1, ALDH9A1, ALDOA, AMT, ANKH, ANKRD46, ANKZF1, ANP32E, ANXA2, ANXA4, AP1B1, APCDD1, APLP1, APLP2, APOC2, APPL1, APRT, AR, ARC, ARHGAP15, ARHGDIB, ARHGEF12, ARHGEF17, ARHGEF2, ARHGEF3, ARID3A, ARID5B, ARIH1, ARL4D, ARL6IP1, ARL8B, ARLN, ARMC7, ARMCX1, ARPC3, ASAP2, ASCC3, ASL, ASPA, ASPRV1, ASS1, ASTN2, ATAD3A, ATF6, ATF7, ATG4D, ATM, ATP1B2, ATP5F1B, ATP5MC3, ATP5PO, ATP6V0A1, ATP6V0A2, ATP6V0B, ATP6V0D1, ATP6V1B1, ATP7B, ATR, ATXN1, AURKA, AURKB, AVEN, AVPI1, B4GALT2, B9D1, BAD, BAG2, BAG4, BARD1, BBLN, BCAN, BCAP31, BCKDK, BCL7A, BCLAF1, BEX3, BIRC5, BLMH, BMAL1, BMP1, BNIP3, BNIP3L, BORCS7, BPGM, BPTF, BRAP, BST2, BTAF1, BTG1, BTN3A2, BTRC, BUB1, BUB1B, BUB3, C11orf58, C1GALT1, C1R, C1orf198, CA12, CA9, CABIN1, CACYBP, CALD1, CALM1, CAMKV, CANX, CAP2, CAPG, CAPN1, CARHSP1, CASP7, CASP9, CAT, CBL, CBLB, CCDC88A, CCDC88C, CCL18, CCN2, CCNB1, CCNB1IP1, CCND1, CCND3, CCNE1, CCNE2, CCNH, CCNT1, CCS, CCSER2, CD109, CD55, CD58, CD68, CDC23, CDC25A, CDC42, CDC42BPB, CDC42EP4, CDC42SE1, CDC50A, CDC6, CDCA3, CDH1, CDH13, CDK1, CDK10, CDK5RAP3, CDKL3, CDKN1A, CDKN1C, CDR2, CDS1, CDT1, CEBPB, CEBPD, CELF2, CENPC, CENPE, CENPF, CENPU, CEP290, CEP68, CERCAM, CERS6, CHAF1A, CHD2, CHD3, CHKA, CHMP1A, CHRNA5, CIRBP, CISH, CITED2, CKS2, CLASP1, CLASP2, CLASRP, CLN3, CLOCK, CMPK2, CMTM6, CNOT1, CNOT11, CNOT3, COL11A1, COL15A1, COL5A2, COL6A1, COL6A2, COL8A2, COMMD5, COPZ2, COQ8A, COX10, COX5A, COX7A2, CPD, CPNE3, CRYL1, CRYZL1, CSTF3, CTCF, CTDNEP1, CTH, CTNNA1, CTSD, CTSF, CTSL, CTTN, CUL9, CYB5A, CYFIP1, CYFIP2, CYP1B1, CYP2J2, CYP2U1, CYRIB, DACT3, DAG1, DAXX, DCAF4, DCTN5, DCUN1D4, DDB1, DDT, DDX39A, DDX56, DENND1A, DENND5B, DHCR7, DHFR, DIMT1, DIRAS1, DIS3, DKK3, DLAT, DLG3, DMRT2, DMWD, DNAJB14, DNM1, DNPH1, DOK3, DOP1B, DPYD, DR1, DRC4, DSN1, DST, DSTN, DTL, DTNA, DUSP1, DUT, DYNC2I2, E2F2, E2F6, ECHDC1, ECHS1, ECT2, EDEM1, EDIL3, EEF1B2, EEF1D, EFEMP2, EGLN1, EHBP1L1, EHD1, EI24, EID1, EIF1B, EIF2B1, EIF2S1, EIF2S2, EIF3E, EIF4E, EIF4G1, EIF5, EIF5A2, EIF5B, ELL2, ELOVL1, ELOVL2, ELOVL6, EMG1, EMID1, EML2, EML4, EMP1, EMP2, ENG, ENO2, ENO3, ENPP2, EPB41, EPB41L4B, EPB41L5, EPOR, ERBB3, ERCC6L, ESCO2, ETS2, EVC, EXOC1, EXOC4, EXOSC7, EXT1, EXT2, EXTL3, EZH2, FABP5, FADD, FADS2, FAH, FAM169A, FAM177A1, FANCC, FANCE, FANCL, FARP1, FBXW2, FBXW7, FDXR, FEM1C, FEN1, FGFR4, FHL1, FHL2, FIBP, FKBP1A, FKBP9, FMNL2, FMO4, FOSL2, FOXD3, FOXO1, FPGS, FRS2, FURIN, FXYD3, FYN, FZD1, FZD3, G3BP1, GAA, GABARAP, GABRA2, GABRQ, GALE, GALK1, GALM, GALNT12, GALNT7, GAS6, GAS7, GBA2, GBE1, GCH1, GDE1, GDI2, GEMIN5, GGCX, GID4, GINM1, GJA1, GLI3, GLRX2, GM2A, GMFG, GMPR, GNA13, GNAI1, GNAS, GNB1, GNB2, GNE, GNG10, GNL2, GON4L, GORASP2, GOSR1, GPAA1, GPC3, GPD2, GPHN, GPI, GPR155, GPS1, GPX1, GPX3, GRB2, GREB1, GRHPR, GRIK3, GRWD1, GSAP, GSK3B, GSN, GSR, GSTP1, GTF2H1, GTF2H5, GTF3A, GTPBP2, H2AZ1, H2BC11, H2BC3, H2BC5, H3-3B, H3C13, H3C3, H3C7, H3C8, HACD1, HADH, HAUS3, HBEGF, HCCS, HCLS1, HDAC3, HEG1, HEMK1, HERC2, HERPUD1, HEY1, HGS, HIVEP2, HLA-DRA, HLA-E, HM13, HMGN2, HNRNPA2B1, HNRNPM, HNRNPU, HOXD1, HPCAL1, HPRT1, HR, HSD17B12, HSF1, HSP90AB1, HSP90B1, HSPA1B, HSPA5, HSPG2, HSPH1, HYOU1, ICAM1, ICAM3, ID2, IDH3A, IDH3B, IFI16, IFI6, IFIT1, IGF1R, IGF2R, IGFBP2, IGFBP4, IGFBP7, IKBKG, IL27RA, IL4R, IL6R, IL7R, ILF3, IMMT, ING2, INPP1, INPP4B, INPP5E, INSIG2, IP6K2, IRF2, IRF3, IRS1, IRX5, ISCU, ISG15, ISG20, ITGA6, ITGA7, ITGB1, ITPA, ITPR1, ITPR2, ITPR3, IVD, JAG2, JAK1, JDP2, JMJD6, JRKL, JUN, JUP, KARS1, KAT2A, KAT2B, KCNK1, KCNK2, KCTD5, KCTD6, KDM5B, KIF15, KIF1B, KIF20B, KIF3B, KLF12, KLF4, KLF6, KLHL28, KLHL36, KLHL7, KPNA2, KPNB1, KRAS, KRT18, KTN1, LAMA3, LAMB1, LAMC3, LAT, LATS2, LBR, LDAF1, LDB1, LDHA, LDHB, LENG8, LGALS3, LHX2, LIF, LIG4, LIMA1, LMCD1, LMNB2, LPAR1, LRIG3, LRP1, LRPAP1, LRRC58, LSR, LTBP1, LUZP1, LY6E, LYN, LYST, MAF, MAF1, MAGED1, MAGI3, MAP1B, MAP2, MAP2K2, MAP3K10, MAP3K11, MAP3K20, MAPK13, MAPK14, MAPK1IP1L, MAPKAPK2, MAPT, MARCKS, MAU2, MCM10, MCM6, MCM9, MCOLN2, MCOLN3, MDH1, MECP2, MECR, MED26, MED6, MED7, MEIS1, MELK, MET, METTL9, MGAT2, MGST1, MICB, MID1, MIF, MIOS, MKKS, MLF2, MLST8, MMP11, MMP14, MOB1B, MOV10, MR1, MREG, MRI1, MROH1, MRPL1, MRPL12, MRPL19, MRPL28, MRPL58, MRPS17, MRTFB, MSH2, MSH5, MT1A, MTDH, MTFP1, MTHFD1, MTHFR, MTMR10, MTMR9, MTRR, MTUS1, MX1, MXD4, MXI1, MXRA7, MYADM, MYB, MYBBP1A, MYBL2, MYC, MYCBP2, MYH10, MYL12B, N4BP2, NACA, NAGLU, NAGPA, NAMPT, NAP1L2, NAP1L3, NAPA, NARS2, NASP, NAT14, NCKAP1, NCLN, NDFIP1, NDUFA6, NDUFB1, NDUFB7, NDUFB8, NDUFV2, NECTIN1, NECTIN3, NEDD4, NEDD4L, NEGR1, NEK2, NEK9, NF2, NFKBIA, NFYB, NGFR, NHERF1, NHP2, NID2, NIM1K, NKAIN1, NLGN4X, NMB, NMI, NNT, NOCT, NOD1, NOD2, NOL3, NOP53, NPNT, NR1H3, NR4A1, NRBP2, NRIP1, NRP1, NSDHL, NT5M, NTAN1, NUCLEOLIN, NUDT6, NUP107, NUP188, NUP205, NUP54, NXT1, NXT2, OAZ2, ODF2, OGDH, OGFR, OGT, OSBPL5, OSCP1, OSGIN1, OSMR, PAF1, PAICS, PAK1IP1, PALMD, PAM16, PARD6B, PARP1, PARP4, PARP6, PATZ1, PAXX, PBDC1, PCGF3, PCLAF, PCOLCE, PDGFD, PDIA4, PDLIM3, PDLIM4, PDLIM5, PDP1, PEA15, PEAK1, PERP, PEX1, PEX13, PFDN1, PFDN6, PGAM1, PGF, PGM2, PGM3, PGPEP1, PHACTR2, PHKG2, PICK1, PIGA, PIGK, PIK3C2A, PIK3C2B, PIK3C3, PIK3CD, PIK3R1, PIM2, PKMYT1, PLA2G4A, PLAG1, PLAT, PLCB4, PLD2, PLD3, PLEK2, PLEKHA2, PLEKHF2, PLK2, PLOD1, PLOD2, PLSCR3, PML, PMP22, PMVK, PNRC1, POFUT1, POLA1, POLA2, POLD1, POLD2, POLI, POLR1E, POLR2C, POLR2D, POLR2E, POLR2J, POLR2K, POLR3E, POLRMT, POP7, POR, POT1, PPFIA3, PPIF, PPIH, PPM1D, PPP1R14B, PPP1R14C, PPP2CA, PPP2CB, PPP2R5A, PPP2R5D, PPP3CA, PRDM4, PRDX5, PRIM1, PRIM2, PRKAA1, PRKAR1A, PRKAR2B, PRKCD, PRMT1, PRNP, PRRC2A, PRRX1, PRSS23, PSAT1, PSD3, PSMA2, PSMA4, PSMB2, PSMB5, PSMC1, PSMC2, PSMD11, PSMD13, PSMD2, PSMD7, PSMD8, PSME1, PSME4, PTGDS, PTGES2, PTOV1, PTPRCAP, PTPRK, PTPRZ1, PUM2, PXDN, PYCARD, QPRT, QSOX1, RAB11B, RAB11FIP2, RAB13, RAB2A, RAB38, RAB3IP, RAB5C, RAD21, RAD51, RAD51AP1, RAF1, RALGAPB, RANBP1, RASA1, RASA3, RB1, RB1CC1, RBBP6, RBM10, RBMX, RBP7, RCAN2, RDH5, RDX, RELB, RERE, RERG, RETREG1, RETSAT, RFC3, RFC4, RFLNB, RFT1, RFX3, RGS16, RGS3, RHOBTB3, RHOC, RIC8A, RIMKLA, RIMKLB, RMI1, RNF10, RNF138, RNF5, RNH1, RNMT, RNPS1, RO60, ROMO1, RPA2, RPAIN, RPL19, RPL22L1, RPL24, RPL27A, RPL3, RPL30, RPL34, RPL35, RPL35A, RPL36AL, RPL38, RPL39L, RPL7A, RPS10, RPS19, RPS24, RPS27, RPS27A, RPS3A, RPS6, RPS6KA1, RPS6KA3, RPS6KA5, RPS6KB1, RPS9, RRM1, RSAD1, RSRC1, RTKN, RTP4, RUNX1, RUVBL2, RXRG, S100A4, SAMD15, SAT1, SAXO6, SCAF11, SCFD2, SCIN, SCN4B, SCUBE1, SDC1, SDHA, SDHB, SEC23IP, SEL1L, SELENOH, SELENOT, SEMA3B, SERPINA5, SERPINB8, SETD1B, SETD7, SF3A3, SFRP1, SGK1, SH2B2, SH3BGRL, SHC1, SHCBP1, SHMT2, SHPK, SHROOM2, SHROOM4, SIGMAR1, SIK3, SIM2, SIRT3, SKIC2, SLAIN1, SLBP, SLC12A4, SLC17A5, SLC1A3, SLC1A5, SLC25A1, SLC25A15, SLC25A16, SLC26A2, SLC27A2, SLC27A3, SLC29A1, SLC2A10, SLC2A3, SLC30A5, SLC31A1, SLC33A1, SLC36A1, SLC39A10, SLC39A11, SLC39A6, SLC40A1, SLC43A1, SLC43A3, SLC4A3, SLC5A4, SLC5A6, SLC67A1, SLC7A6OS, SLCO4A1, SLIT1, SLPI, SMAD2, SMAD7, SMAGP, SMARCA1, SMC3, SMCO4, SMG7, SMYD5, SNAP23, SNAP25, SNAPC4, SNRPC, SNRPD3, SNRPE, SNUPN, SOD1, SORBS1, SORBS3, SOX2, SP3, SP4, SPARC, SPHK1, SPHK2, SPIN1, SPP1, SPPL2A, SPRY1, SPRY2, SQSTM1, SREBF1, SRF, SRM, SRP72, SRPK1, SRPK2, SRSF5, SSR1, SSR4, ST3GAL5, STARD10, STAT6, STIP1, STK17A, STK17B, STK4, STRN4, STT3A, STX5, STXBP6, SUB1, SUCLG1, SUGT1, SUMO1, SUPT4H1, SUPT5H, SUPT7L, SYDE1, TACC3, TAF10, TAF12, TAF2, TAF6L, TAOK2, TBC1D15, TBC1D31, TBC1D8B, TBCE, TCAF1, TCEAL1, TCEAL3, TCF3, TCF4, TCN1, TDP1, TEF, TENT4A, TERF1, TESK1, TFAP2A, TFR2, TGFA, TGFB2, TGFB3, TGIF2, TGOLN2, THBS1, THUMPD1, TIAM1, TICAM1, TIMELESS, TIMM17A, TIMP3, TLE2, TLN2, TLR3, TM2D3, TM9SF3, TMEM101, TMEM158, TMEM45A, TMEM51, TMEM64, TMEM67, TMLHE, TMSB4X, TMT1A, TNFAIP1, TNFAIP6, TNFAIP8, TNFRSF21, TNFSF13, TNIK, TNS3, TOMM22, TOMM7, TOMM70, TOP1, TOPORS, TOR1AIP1, TOR1AIP2, TP53, TPD52L2, TPMT, TPX2, TRAF1, TRAF4, TRAF5, TRIB1, TRIB3, TRIM22, TRIM28, TRIM6, TRIO, TRIP13, TRIQK, TRPC1, TSC2, TSC22D3, TSPYL4, TST, TTC23, TTC28, TTC39B, TTC39C, TTC8, TTF2, TTK, TUBA1B, TUBB, TUBB2A, TUBB4B, TUFM, TUFT1, TXN, TXNIP, TYR, TYRO3, UBE2A, UBE2B, UBE2G2, UBE2L3, UBR1, UBR4, UCK2, UGDH, ULK1, UPF3B, UPP1, UQCRC1, USP10, USP48, USP5, UTP20, VAMP2, VAPB, VAX1, VCAN, VDAC3, VTI1B, VWF, WDR1, WDR26, WDR62, WDR89, WEE1, WLS, WWP1, XPOT, XRCC1, YBX2, YEATS2, YIF1B, YME1L1, YPEL3, YTHDF2, YTHDF3, YWHAB, YWHAH, ZBTB38, ZBTB48, ZC3HAV1, ZCCHC2, ZCCHC24, ZEB1, ZFYVE16, ZMYM2, ZNF146, ZNF148, ZNF184, ZNF217, ZNF281, ZNF431, ZNF691, ZNRD2
